Gene lists read by software from the paper's tables and supplementary files (Rummagene). Names were converted to human gene symbols, whatever the organism studied; row order is not kept.

Genes (200): ABCA1, ABI1, ACVR1B, ACVR2A, ADGRE1, ADM, ADORA2B, ADRM1, AHR, APLNR, AQP9, ATP2A2, ATP2B1, ATP2C1, AXL, BDKRB1, BEST1, BST2, BTG2, C3AR1, C5AR1, CALCRL, CCL17, CCL2, CCL20, CCL22, CCL24, CCL5, CCL7, CCR7, CCRL2, CD14, CD40, CD48, CD55, CD69, CD70, CD82, CDKN1A, CHST2, CLEC5A, CMKLR1, CSF1, CSF3, CSF3R, CX3CL1, CXCL10, CXCL11, CXCL6, CXCL8, CXCL9, CXCR6, CYBB, DCBLD2, EBI3, EDN1, EIF2AK2, EMP3, EREG, F3, FFAR2, FPR1, FZD5, GABBR1, GCH1, GNA15, GNAI3, GP1BA, GPC3, GPR132, GPR183, HAS2, HBEGF, HIF1A, HPN, HRH1, ICAM1, ICAM4, ICOSLG, IFITM1, IFNAR1, IFNGR2, IL10, IL10RA, IL12B, IL15, IL15RA, IL18, IL18R1, IL18RAP, IL1A, IL1B, IL1R1, IL2RB, IL4R, IL6, IL7R, INHBA, IRAK2, IRF1, IRF7, ITGA5, ITGB3, ITGB8, KCNA3, KCNJ2, KCNMB2, KIF1B, KLF6, LAMP3, LCK, LCP2, LDLR, LIF, LPAR1, LTA, LY6E, LYN, MARCO, MEFV, MEP1A, MET, MMP14, MSR1, MXD1, MYC, NAMPT, NDP, NFKB1, NFKBIA, NLRP3, NMI, NMUR1, NOD2, NPFFR2, OLR1, OPRK1, OSM, OSMR, P2RX4, P2RX7, P2RY2, PCDH7, PDE4B, PDPN, PIK3R5, PLAUR, PROK2, PSEN1, PTAFR, PTGER2, PTGER4, PTGIR, PTPRE, PVR, RAF1, RASGRP1, RELA, RGS1, RGS16, RHOG, RIPK2, RNF144B, ROS1, RTP4, SCARF1, SCN1B, SELE, SELENOS, SELL, SEMA4D, SERPINE1, SGMS2, SLAMF1, SLC11A2, SLC1A2, SLC28A2, SLC31A1, SLC31A2, SLC4A4, SLC7A1, SLC7A2, SPHK1, SRI, STAB1, TACR1, TACR3, TAPBP, TIMP1, TLR1, TLR2, TLR3, TNFAIP6, TNFRSF1B, TNFRSF9, TNFSF10, TNFSF15, TNFSF9, TPBG, VIP
Column: Table_1.xlsx-Sheet1-Gene_Symbol
Caption: 200 inflammatory response-related genes were obtained from the Molecular Signatures database and shown in **Supplementary Table 1**  Click here for additional data file

Paper: PMC9307876
